Paper: PMC2709617
Source: Rummagene, which extracts columns of genes from supplementary tables. Genes are given as human symbols even where the study used another organism, and not in the table's order.

Column: 1471-2369-10-13-S2.xls-Sheet1-Additional_File_2_SAGE_tags_observed_NlaIII_and_Sau3A_glomerular_libraries_but_enriched_less_than_10_fold
Caption: of these was also observed in the current glomerular SAGE library (Tables 1 and **2**)  Additional file 2SAGE tags observed NlaIII and Sau3A glomerular libraries but enriched less than 10 fold. This dataset represents all Sau3A tags reported by Chabardes-Garonne (9) to be enriched in glomeruli when compared to microdissected nephron segments that were also observed in the current NlaIII anchored library, but for which the corresponding NlaIII tags were enriched less than 10 fold when compared to pooled non-renal tissues and cells  Click here for file
Genes (63): FHL1 RGS10 IGFBP7 C1S POSTN NQO1 RBMS1 TIMP3 MGP SOCS3 PCNP BNIP3L ACTN4 PALS1 ANXA1 TGFBR2 GNG11 UBA7 A2M TLE5 VIM SPARC TMSB10 RPS14 APOL1 IFITM1 TNFAIP2 MAFB VCP ITGB1 FKBP9 EID1 SRSF7 TIMP2 KLF2 LGALS1 RNF7 APOD FAT1 ADD3 ANXA2 TXNIP S100A6 PAIP2 BCAR3 DHX9 LYZ IGFBP5 HMCES ISG15 PCDHGB6 EIF4G2 FLNA TM4SF1 AHNAK B2M STAP1 ATP6V1G1 TMSB4X GJA1 CCL2 COX14 TIMP1

Column: 1471-2369-10-13.nxml--Symbol; 1471-2369-10-13.nxml--Link; 1471-2369-10-13-S4.xls-Sheet1-TABLE_2; 1471-2369-10-13-S4.xls-Sheet1-Unnamed_10
Caption: that observed by SAGE, though there was variation between lung, spleen and liver (Table **3**)  Ratio of mRNA abundance in glomeruli compared to lung, spleen and liverSymbolSOSTTCF21FGF1SPOCK2PTHR1EFNB1CDKN1CIGFBP5CLDN5FAM65AFOXC1C9orf58NESVEGFAZDHHC6MYO1EMYL9ITM2BMYO1D
Genes (66): PLPP1 BMP7 CDC14A IGFBP5 PARD6G CIRBP PODXL AIF1L TMEM204 LINGO1 ITGA3 TENM2 DAG1 CHI3L1 COL4A4 CSRP1 ADORA1 ZDHHC6 DOP1B ITGA1 LRRC32 CLEC16A BGN HTRA1 TNNC1 FLRT3 NES ZNF250 FAM20C NPR1 TNS2 FOXC1 MYO1E TXNIP ZNF135 TGFBR3 VEGFA PLPP3 PEA15 INF2 FRY EMC10 CDC42EP3 TNNI1 HOXA7 AQP1 CRHBP PTGER4 SMAD6 C1orf115 VWA1 LARGE1 NOSTRIN MAGI2 EPAS1 TM4SF18 DPP6 SLC48A1 FARP1 KCNH3 IFITM3 FCN3 PTGDS IGFBP2 CLEC3B SEMA3B

Column: 1471-2369-10-13.nxml--Unnamed_0
Genes (19): IGFBP5 SPOCK2 FGF1 AIF1L TCF21 MYO1E CLDN5 NES FOXC1 PTH1R EFNB1 MYO1D MYL9 RIPOR1 CDKN1C ZDHHC6 VEGFA SOST ITM2B

Column: 1471-2369-10-13-S3.xls-Sheet1-TABLE_1; 1471-2369-10-13-S3.xls-Sheet1-Unnamed_10
Caption: identified by this study are shown in Tables 1 and 2 and Additional files **3**  Additional file 3Transcripts identfied for SAGE tags enriched 30 fold or more in Glomeruli compared to pooled SAGE libraries from diverse tissues and cells. The gene symbol and gene name are shown for each tag sequence. Where available, the corresponding short Sau3A SAGE tag (Ref 9) is shown. SAGE tag frequencies are shown as Tags per Million (TPM). Sau3A TPM is derived from Ref 9. Enrichment in glomeruli relative to pooled libraries (G:P) and relative to whole kidney (G:K) is shown for each tag  Click here for file
Genes (62): PTPRO ATP10A ENPEP NPHS2 TP53I11 ITGB8 MME NDNF TCF21 HTRA1 CD34 RIPOR1 SOST TNNT2 LIMS2 MRGPRF TPPP3 WT1 ST6GALNAC3 GJA5 MAP6 SPTB PCOLCE2 CLIC5 EFNB1 LRRC2 SPOCK1 TMEM178A TYRO3 DDN UACA NPNT EMCN ALS2CL RAPGEF3 SYNPO WFS1 FGF1 SLC45A1 C1QL1 PLA2R1 BCAM PLCE1 IL33R ABLIM2 TSPAN2 DACH1 NTNG1 NPHS1 SPOCK2 PTH1R COL4A3 CDKN1C FAM20B USHBP1 RAMP3 KLK7 CLDN5 SEMA3G FABP1 CRB2 NFASC
